Paper: PMC9535873
Gene lists read by software from the paper's tables and supplementary files (Rummagene). Names were converted to human gene symbols, whatever the organism studied; row order is not kept.

Column: 12864_2022_8911_MOESM3_ESM.xlsx-6d_vs_0d-Unnamed_1
Caption: the differentially expressed genes (DEGs) during adipogenic differentiation of intramuscular preadipocytes, three comparison groups (**3**)  Additional file 3: Supplementary Table S3. DE mRNAs during intramuscular preadipocyte differentiation
Genes (1676): LYL1, CACNA1S, HJV, LMOD3, ANO5, SH3GL3, BCKDHB, HSD11B1, STEAP2, FZD9, SFRP4, IMPACT, TNFSF9, CKAP4, CSF2RB, BSN, TFAM, DBNDD1, TSPAN13, MET, ABCA4, FZD6, LAMA5, DEPP1, SYPL2, IRS1, ZNF423, EFHD1, B3GALT2, CASTOR2, MARCKSL1, MBNL3, ADCY7, CHM, PDLIM3, SPON1, DOP1B, CPT1C, RGS20, MAP2K6, CDH2, AFF2, BMP6, RADIL, NT5E, FAXC, LPIN1, HPCAL4, ZNF536, THAP5, ANKRD45, COXFA4L2, EFEMP1, CCDC120, PDP1, SDK2, FCGR1A, MLLT3, SPECC1, EZR, FCGRT, GPR83, STIM2, USP2, SLC66A1, ALPK3, CBLN4, SLC9A3, MREG, XPNPEP2, ZNF385A, SERPINH1, BAIAP2L1, NAV3, MOCOS, ZZZ3, MFAP2, ST8SIA5, ATRNL1, SLC22A23, SAMD9, GABRA4, BDKRB1, GNG7, TGFBI, EAF1, PHLPP1, RBM47, GLUL, TYRO3, JPH1, MAB21L1, ACTC1, COL4A1, RENBP, ELMO1, TNNC2, KPNA5, NHS, RNF157, AIF1L, UGP2, ARMCX4, COLQ, SRPK1, AMPD1, ADAMTS5, AP1G2, SLC2A3, PABPC5, HINT3, FDX1, TMEM158, NOXA1, TMEM278, MAGEE2, TRPC4, WT1, CNKSR3, RESF1, SLC46A3, TRERF1, LMAN1L, OXCT1, TNNC1, NFIX, SCN1A, COL4A2, SLC6A13, TSC22D3, MLIP, DTX4, TRIM44, RPS6KA1, SHBG, ADRB2, FXYD1, SIPA1L2, SPP1, JAKMIP3, CORO6, SUSD2, RAB20, DENND11, ABLIM3, PON3, ARF4, VEGFB, DNAL1, GPR173, TRIB3, LYST, C1QTNF6, DACT2, TOX, TSPAN33, CA2, PPP1R16B, FADS2, OSBPL3, EDIL3, MANSC1, NAV2, ZNF333, IFIH1, ZFP37, NTNG2, LDB2, ARHGEF5, ADGRD1, CARNS1, PTPN18, SLC7A7, PHLDB2, CHRND, SMIM30, CHCHD4, SLC22A3, TAF11, LRRC15, CHSY3, RASL11B, PRDM16, ERICH5, BACE2, MYL2, KCNMB1, CACNA1C, MAMLD1, TRIM72, TGFBR3, ST8SIA1, NRCAM, MAOA, ENO2, CKM, AQP11, LAMB1, HAS1, PNMA1, NOCT, LIPA, KCNN2, FSIP1, PTGDS, JAG2, IGFBP2, KLF2, IMPA2, S100A9, LIMCH1, EREG, ENTREP1, EEF1A2, LYN, EHD3, STARD8, PTGER3, CYBRD1, SPSB4, IRX1, ANKRD9, IRS2, AK4, PLXDC1, ITGA6, GMPR, AKAP12, GDPD5, NRG1, VNN1, ARMC12, TAOK3, RAB38, KCNMA1, SCN4A, CMYA5, OSCAR, GLI3, KLHL31, SYNM, CASZ1, FBLN1, PSD2, FAHD1, RGS2, GCGR, EPOR, GPR45, MYOM1, AMIGO2, MTSS2, SPIB, ZNF793, TNFRSF6B, CARD11, MYO5B, TLR4, SCN7A, APOBEC2, RPS6KA5, CCN5, ABR, MYOM2, APOD, THBS3, FAF2, MEGF9, SGCG, MMRN2, SMIM33, TMEM182, SLN, PVR, TSPYL4, PTGIS, ANKH, DHRS3, SPARCL1, DLX4, KCNN1, VASH2, CADM3, HSPB8, MC1R, GRK5, CARHSP1, PLSCR4, PYGO1, MXRA7, TIRAP, CRTAC1, COL5A1, PTGIR, MYRF, TUBB2B, MPND, FKBP14, EEPD1, OBSCN, MORN4, NCK1, GPM6B, MYL1, FGR, DENND2A, RRAGC, SLCO4A1, RGMA, CTNND2, CERS3, SHROOM2, CBX7, UPK1B, MACC1, SGF29, CD59, A2M, F3, CLEC11A, CXCL2, MCOLN3, STEAP1, FGF11, CDH15, WWP2, ADIPOQ, TMEM178B, DNLZ, SLC7A8, PLCD4, PALD1, FBXL14, RHOU, EMP3, PGBD1, RIMS2, HOOK2, ADGRL3, NEURL2, SDC3, MRFAP1L1, PROB1, ZBED3, CAVIN2, KLHL30, ARHGAP31, AP1AR, TRIM55, STIM1, RAI2, DGAT2, KBTBD3, HDAC11, NOTUM, CYP4V2, CADM2, LAMA3, ITGA4, RAI1, TRANK1, LMO7, TBC1D8, MDGA1, MEI1, POPDC3, NPTX1, CRABP1, EMX2, SPC24, PITPNM3, PDGFRL, GRIA3, PTPRB, DISC1, HOMER3, CDKN1C, FRS2, N4BP3, FADS1, TTC39A, MRAS, NET1, CTXN3, PELI2, NEURL1, PLPP3, GLIS2, RARRES1, FOXQ1, SERPINE2, RRAD, NEB, PKIA, ECM1, ADGRL1, SOX12, ZNF703, THPO, ITGA8, ZNF385B, PPM1L, KCTD12, YWHAH, GPX3, NELL1, RGS3, NR2F1, CAV1, TP53INP2, UROC1, LRRC4, AHNAK2, MYL11, GLI1, CD3G, CCDC50, SCG5, PDLIM1, RRAGB, VGLL2, MCRIP2, PCDH1, PTH1R, LIMD1, INO80D, ZNF628, PRKAA2, PCDH7, PTMA, KIAA0040, ENPEP, TMTC1, UVSSA, KIF13A, STS, CYB5D2, HOXA7, RCOR3, ZSCAN26, PTPRD, CHI3L1, ANPEP, NLGN2, GGH, PLEK2, RAVER2, EYA2, IGSF10, ACKR2, AQP3, GBP4, ANK2, EPHA4, EPS8L2, RAB9B, RAPGEF3, PRKRA, F2R, NTRK3, ADGRG2, CYGB, DMRT2, ARHGAP18, OLFML2A, FKTN, CALCOCO2, BMPR1B, VANGL2, SDC2, SIRT2, RAB15, CXCL12, PLAT, SOX5, FNDC5, NR3C2, FN3K, CHRD, RASSF4, NOXO1, PRXL2A, BCL7A, TRIM63, SEMA3B, ROBO2, CPXM2, OCA2, CARD10, TRPM6, PDZD2, RCAN1, KLHL40, FGFR4, PAMR1, CNR1, TRIM59, DOCK5, GPR153, SGCA, CTNNA3, TMEM196, FZD2, ARL5B, HRH2, RPH3AL, ENO3, COTL1, ISYNA1, SRGAP3, PLTP, FOSL1, KRAS, CKAP2L, DNAJB4, DIDO1, PSD3, PODXL, CMPK2, SEC62, PGM5, LARGE2, S100A5, THEMIS2, FAM149A, HIF3A, GUCY1A1, SCN5A, TH, RANBP3L, HTR2A, DUT, THY1, MYO18B, HS3ST4, PTPRQ, TM4SF19, DLG2, SMIM1, MYMK, BDH2, TRARG1, ZNF446, MT2A, ZBTB7C, BOC, SOX6, ADAMTS17, NEDD4L, TRIM66, TTLL1, CDK5R1, GLTP, ANKRD37, CA11, DOCK8, RAB36, PDLIM2, GREM1, MAGEF1, ECM2, DBNDD2, CASQ2, KIF26B, CACNG1, KCNAB2, GNS, RBM41, MYMX, ENPP1, FITM1, MTUS2, CFAP54, MYO16, NPC1, SHROOM1, MMP2, LMTK3, EPHA5, NGFR, FGD4, DZIP1L, PLCL2, TRIM31, TPD52, TMEM38B, MXRA5, IFI30, DAPK1, WNT10B, GSDME, PRR32, SLC43A1, DAB1, PPP1R1A, SLC60A2, ENTPD2, SEC22C, P4HB, ARFGEF3, MFSD2A, DLGAP1, FRRS1L, CRIP1, SMTN, EFNA5, HORMAD2, ACTN2, PCDH19, CYB5A, CXCL3, GSC2, C1S, ANKRD29, TRIM56, ARHGAP26, STBD1, WNK2, AGPS, GABRB3, KANK4, ESR1, OTUD3, ADGRB2, NEDD9, CTTNBP2, MAX, IL36A, ADAMTS1, CCDC39, SERPINA11, ORAI2, PLEKHG1, STARD10, MYBPC1, ASB2, RBSN, XDH, BNIP3L, ENHO, CAMK2N1, SLC16A5, TDRP, KIFC3, QPRT, CLDN11, THAP8, PCDH17, PRRG1, LPAR2, GCA, MFAP5, MAPK8IP1, SEMA3C, MYOD1, B3GNT2, RAB6A, LCP1, MSX1, NMRK2, LMCD1, MAVS, ADAM33, PRKG2, CD2AP, CTCF, CYFIP2, LIN7A, IL13RA1, DSC3, MB21D2, OMD, CDH1, TSPAN11, VWA3B, ATP1B1, FGF18, GPR63, PGAM1, SCRN1, FRAS1, TMEM131L, RASGRF1, SLC2A1, NDRG4, PRODH, PER1, ICE1, MARCHF10, VPS26C, GFPT1, RGS17, PRKCE, PIM1, GAS6, WSCD1, RERG, MFSD6, NAP1L5, IGFN1, CDC37, GOLM1, LTBP3, AKNA, ZDHHC14, PLCD3, ISLR, ABLIM2, ABCA3, TTPAL, NAPRT, TNFSF4, SLC38A3, SLC60A1, CTF1, NCEH1, KIF1A, TIAM1, CHD5, POLR1F, EDNRB, FAM124A, FN1, CA12, CPZ, NTRK2, FBXO15, DCBLD2, TNN, EPPK1, ZCCHC17, ADAMTSL4, CACNG4, PARP9, BEST3, CYTIP, KCNJ8, CREB5, THBD, COL15A1, HACD4, DCLK2, MTSS1, TMC6, LEP, CRISPLD2, PCYT1B, DMD, ACTN3, AMZ1, COL21A1, PTX3, LRRC1, ADM, KCNJ2, CDC42SE2, MYOZ2, IL32, GATAD2B, SYNE3, TMC8, RASL12, EPHB3, P4HA3, AARSD1, EPHB6, CCDC102B, PARD6A, RIN1, LRTM1, ARHGAP20, NID2, GAB1, SERTM1, SRL, SLC16A3, AJUBA, ZNF521, KLF13, PRKAR1B, BEAN1, ADCY2, QPCT, C1RL, FNDC4, CD36, FAT3, MTURN, S100A13, SHTN1, KBTBD11, LIPJ, ADRA2B, RAPSN, SRP14, SLC16A11, PRSS56, WNT2, STX1A, SMIM5, BCAM, DKK1, PKD1L2, PAPLN, PRDX4, DNER, GLRX5, MLXIP, LIPG, LRATD1, MSANTD4, TLK1, IFI44L, PLOD1, SACS, ASB16, GRIN2D, AHRR, SHF, AIG1, BCL2, CSPG4, TUBB3, ARTN, ARRB1, ERMP1, C1QTNF3, ZDHHC23, CYP3A4, DNAH5, ALKBH8, PIK3C2B, FHOD3, CXCL8, SH3BP1, SFRP1, RND2, AGTR1, TPPP, COA8, PFKL, FAM180A, NUDT14, TCP11L1, CCBE1, ADAMTS4, IFITM3, DAO, RPIA, GRAMD1B, USP54, NSD2, MEST, CA9, COL4A5, SUSD5, LYSMD4, RTP4, PTPRN2, SIGLEC1, EXOC6, E2F2, POSTN, ADAM19, PTPRK, TBC1D2, PCDH18, AKIP1, IQGAP2, SEPTIN11, PRRG3, SATB1, PRR7, ENPP5, NT5M, SYNPO, CCL2, SLC37A1, EEIG1, F11R, TTLL11, SFRP5, PLEKHG7, KLK10, GNPDA1, IGF1, DDIT3, PI15, WDR86, USP43, STAT4, S1PR3, NHERF2, MAP3K7CL, CNTNAP4, F2RL2, SSTR2, EID3, KCNH6, HSPA12A, SYT12, ZNF106, PAK1, COL24A1, ASAP2, GPNMB, BCL11B, ASB5, ZBTB40, LAMA4, UNC45B, ADAM15, MYC, CD163, ZBTB16, RYR1, ICAM1, TAGLN3, PDE2A, PPIP5K1, BTD, CPM, PRUNE2, KCNC4, TTBK2, ADAMTSL1, MICAL2, B3GNT8, CDS1, SNTB1, NTS, CYB561, PLS1, GNPTAB, COLEC12, CD82, SEMA6D, PCGF5, DIRAS3, SLC4A8, H2BC13, GABRA3, SMIM13, MYL4, SNAP23, MTMR9, ELOVL4, ACHE, POPDC1, MYL3, FZD1, LUM, SV2A, SLC24A3, LHFPL6, PKD2L1, RBM38, PLCB4, TRDN, SLC16A13, CBFA2T2, VCL, MTMR4, SYT17, HS6ST2, NFAT5, TAP1, MARCHF9, SYT1, RBP1, CAMK1, TMEM150A, RGS10, MYOZ3, RNGTT, SOX11, ADGRF5, NAB1, SVOPL, SORT1, MYOG, LTBP4, HEYL, WARS1, NEFH, RCN3, DUSP26, B3GALT5, CLEC1A, GPAT3, SAT2, CALCB, GAS7, RXFP2, PAQR7, TMEM98, SH2D3C, CHST6, CYP1A1, DIP2B, TMEM150C, R3HDML, ITGA10, TNXB, NRAP, ADAMTS12, MYPN, PSMB9, S100G, CRABP2, GPR75, DNM1, PLCXD2, PDK1, FICD, GIPC3, RHBDF2, ASPA, PTPN21, PMVK, FER1L6, FOXF2, CSRNP2, SMPD2, SOX8, SNAP91, IGFBP3, KREMEN1, PIK3CB, ADA, PARP16, MICU3, PROSER2, ATP9A, ZNF25, FGFR3, PPL, CTSL, ITGA3, ALAD, ADGRG6, FNDC10, DISP1, HACL1, ABI3BP, NPR3, MAZ, TSPAN18, MIF, FERMT1, SYDE2, CPT1A, JAG1, UNC13B, NR4A3, ABHD18, PPP1R3A, ASXL3, MATCAP2, PSMB8, SLC22A5, MIPOL1, ASS1, KAZALD1, ENTPD1, CHRNA7, HAP1, TRIM62, ABRACL, RAB3IL1, PCSK4, HR, MMP25, RHBDF1, RIPOR3, CHRNB1, CSDC2, CROT, SEMA6A, RASSF5, XG, CNTN1, ZNF704, BMP4, KCNA1, SLC6A6, ATP2A1, PIK3AP1, PID1, PNMA8B, RORA, CD34, NPR1, VAT1L, CLIC5, TNNT2, ACSM1, RUBCNL, LRRC8C, FAM174B, CLIC2, AMPD3, OAF, C1QTNF1, CPXM1, COL8A1, MYF6, CAV3, TP53I11, LRRC55, CA4, TMEM154, PCSK6, RGS16, AKAP13, HIF1A, GFRA3, NANOS1, NFIB, THAP12, CHIC1, GPRC5A, ABTB3, TNFSF15, DUSP1, PARD3B, SLC16A14, SNX24, THBS1, PTGFR, CCDC69, KCNQ5, VGF, FOXS1, CTHRC1, MAMSTR, KCNN3, RUNDC1, SHISA3, SLC9A6, NYX, AQP5, ST8SIA2, IGSF9B, GRIP2, SLC32A1, MAMDC2, TENM4, TNNT1, S100A1, EVI2A, EFNB3, LGI2, PDK4, CRCP, ADAMTSL5, LMOD2, SMPX, PROM1, RBPMS2, FOXO6, FLOT1, ERO1A, CRLF1, KCNQ4, SPAG1, FAM43A, HSF4, PLBD1, SERPINB9, KCNE5, ABTB2, SLC6A17, SCD5, LRIG3, ARHGAP22, SLC4A3, DAB2IP, LCOR, CHRNA1, SMIM3, HUNK, PRKRIP1, MAN1C1, TMEM54, CHN2, BEND7, IGF2, SERINC2, FRMD3, SHANK2, IRX3, TXNIP, PYGM, POLR3GL, GUCA1A, KITLG, RIMS1, FBLN5, IRF1, TBC1D1, TNRC6C, FAT4, SULT1A1, JAK3, MYH3, AFAP1L1, RELL1, NOTCH3, MFAP4, WIPI1, KIF16B, HES2, COL17A1, TBXA2R, SERPINE1, LDB3, HID1, PIDD1, ADSS1, HHATL, SLC8A3, TMOD3, NGF, SLC45A2, ZNF568, ANGPTL1, CCDC3, ARL4A, ST7L, MRC1, SYNGR3, CDH8, CECR2, CTNNA2, CDON, ARRDC4, SEMA3D, TUBA4A, SLC16A10, ATP8B1, SLC4A4, CD274, CD55, OPHN1, CXCL5, LMTK2, GUCY2C, MSLN, CTSD, SHISA2, CPEB1, BMF, HK3, MYCL, ARHGAP27, ENAH, RBKS, PBX1, LAMC1, WDR17, SLIT2, FBXL22, ZNF436, RIN3, ANKRD28, DDAH1, ING2, SLC38A6, INHA, HIPK2, FAM20A, FNIP2, SH2B2, CORO2B, LSP1, ATP8B4, HRC, FHIP1A, GJD4, STON2, PIGZ, MAPK11, SSC5D, PTGES, UAP1L1, TM7SF2, UST, SMARCD3, PLAUR, S100A4, FHL5, MAFB, SOX4, STAC2, ABCA10, GDF15, PFKFB3, TAGLN, ST6GAL1, PLD1, CADM1, KCNB2, ARHGAP36, ACACB, FJX1, CAMK2A, PSME1, PLXNC1, XIRP2, GNAT1, WDR91, CLIP1, ANK1, YARS2, LRRC71, ACVRL1, OLFML2B, FAM107A, KANK1, CARMIL3, MRGPRF, LIPE, GPR17, SYNJ2, STX11, MAML3, TCAF2, C7, DDIT4, IGFALS, CDH24, PMP22, LDLRAP1, LAMC2, TBC1D12, NCALD, CX3CL1, DNAI1, CTDSPL, FRMD4B, KCNB1, DENND3, SLC22A4, TXLNB, RASGEF1A, TCFL5, HTRA3, BEX2, SGSH, MASP1, ZNF469, CYP2J2, L1CAM, KCNK5, BMP5, HMGA1, FGF10, LTBP1, CBX2, GNA14, ANK3, SERTAD4, TSHZ2, DST, ATP1A2, SLC12A7, HVCN1, PAX9, CLDN15, TNFRSF1B, BACH2, GCSH, DDAH2, ACTA1, SRSF4, FMNL1, PGF, FILIP1, PLEKHO2, GCNT1, PCED1B, HDHD3, CCR8, SCD, TULP3, MYO10, NFIA, RAB1A, PCNX2, TRPV2, PPFIBP2, MYO5C, RIN2, CAND2, STAB1, CNN1, RBM20, MYOM3, EMB, OTULINL, VSIR, DAAM2, ACTG2, CGN, SNAI1, SMYD1, KCND1, WWC2, PSTPIP2, CDCA7L, MCC, SNX4, NEGR1, SOCS1, GASK1B, PEAR1, SLC38A4, SSBP4, GPRC5C, TMEM45A, ARHGEF26, ITGB6, ERBB3, NIBAN3, SVOP, TMEM266, ALCAM, SLC17A9, PLEKHA8, ROBO1, ADRA1B, NRK, TMEM140, EPHB2, DOCK9, PALM, TACC2, NBEAL2, FGD5, ADAMTS9, PURA, DZANK1, GRIK5, FAP, GLDN, PDZD4, GLDC, DDR1, TCP11, TANC2, MAP3K14, PDLIM4, ITGA5, DOK4, PRR19, RAB29, CILP, PRKAG3, IL7, ARK2C, OLFM1, ACADM, TRIB2, JADE1, ADCY5, WNT9A, ARPP21, TMEM86A, BORA, JUP, TENT5B, KCNT2, GALNT17, CD24, PLXND1, DDC, INA, PSTPIP1, RERE, TMEM190, LRRC8D, CLEC3B, MMP28, ITPR3, MTHFD2L, HS3ST1, CAPN5, TMEM62, ECI1, CHRNA3, ALS2CL, PAFAH1B3, OGFRL1, SOX9, MX1, TMEM26, GSTZ1, BMPER, ALPL, ASAP3, P4HA1, MYOC, GATM, SCAF11, MYOCD, OTOG, ABRA, PXN, HDHD2, ARVCF, SLC31A2, RBM24, SLC4A2, FGF19, CORO2A, HS6ST1, LRRC8E, PPDPFL, TNIP1, PHLDB3, TNNI1, GNG11, SEMA3A, NOX4, ZFHX2, EDN3, ELFN2, HOXC5, IRF7, MB, ST6GALNAC3, GJA1, CAT, SH3BP5, CERT1, ADORA1, CD248, IL17D, SAMD12, FAIM2, LURAP1, LGI3, PUDP, PKIG, ITGB4, HAPLN3, GAS1, DDIT4L, DOCK10, GPR65, S100A2, FLRT2, TMEM238, CDC42BPG, NTN4, MEGF10, QTMAN, SLC66A2, MOCS1, PLCG2, TRPV4, FAM78A, FRMPD1, PERP, CST6, LRMDA, FAM13B, PTPRR, DPT, ZNF282, MYL6B, ADGRG1, SH3BP4, GYS1, SYNPR, DOK7, IGSF1, SLC5A9, CLN5, IFITM1, ID3, TMT1A, LRRN1, NHSL1, ATP2A3, SPOCK1, SRPK3, PKHD1, TGM3, BRI3, IL15, PDE1B, AS3MT, ADAMTS6, CHMP4C, MAP3K7, ERRFI1, UBFD1, CEP68, BZW2, KLHL41, ITGA7, CDR2L, GPR160, PLXNA4, ANKRD1, PDGFRB, SGCD, SEMA4D, RHOJ, MAP3K9, SACK1G, TOR4A, MEOX1, COCH, TMEM59L, UPK3B, TUB, KATNBL1, ATG10, FBP1, ADAMTS16, SARDH, TRAPPC9, TXLNA, IKZF2, STC1, FKBP5, CSF1, TIGAR, IFITM10, PLEKHA6, MINAR1, NPDC1, SELENBP1, TRIM54, FMOD, LBH, GJA5, AQP1, MMP14, NTN3, PICK1, KLF4, PDXK, GYPC, DCN, CFAP92, MEGF6, TRIM45, PRX, GSTM3, TLE2, KIAA1671, FABP4, PITX2, CLEC2B, PLIN4, PARP12, SLC44A3, ZNF391, CCDC112, TF, MYBPH, MYH7, MTUS1, ZNF697, PDE7B, TMEM252, L3MBTL1, GANC, FAM13C, H2BC21, CFI, SUSD1

Column: 12864_2022_8911_MOESM3_ESM.xlsx-9d_vs_0d-Unnamed_1
Genes (1593): RHOU, ARHGAP36, WDR91, ADHFE1, ETV6, MYOZ3, GJA5, MX1, RADIL, ARPP21, STEAP2, ADGRG2, NDRG4, DOK4, EZR, RBP4, CASP7, NID2, ATP9A, ACHE, LDB3, ADAMTSL3, RTL1, TIAM1, SFRP5, CYBRD1, IGFALS, ADCY2, OR52B2, NFIB, FAXC, SPSB4, FAM20A, PHLDB2, SEMA4D, ATF3, FOXP4, FUZ, SLC6A17, CSDC2, KIAA1549, ZMAT2, NT5E, ZNF326, PRMT2, PDLIM2, PLEKHO1, LYRM9, SUSD5, ACTN3, CACNG1, IGFBP5, HK3, ARRDC4, EDIL3, GBE1, MAPT, ERRFI1, CSF2RB, LUM, SLC16A13, GNAT1, PCSK4, CACNA1S, DNAJC28, P4HA3, RAB11FIP1, TFAM, GASK1B, ARHGAP20, BCKDHB, TNRC6C, PAPOLB, GCA, MYL4, PEG10, OTULIN, TCF7L1, NLRP3, SMIM1, OLFML2A, S100G, PNMA8B, BANK1, GALNT1, CDH24, IRX1, CARNMT1, MAGEF1, RIN3, ZNF25, PARVB, BMP6, KCNK1, IL7R, PSTPIP1, CILP, HAP1, PGF, KCNA1, SNU13, ABLIM2, LIMCH1, ATRNL1, FABP4, ADRB2, KCNQ5, ASB5, WNK2, MMRN2, IRAK2, NAV2, FCGR1A, CPZ, MEGF6, PTPN4, TOM1, IGF2, PDGFRL, SNED1, STX6, KCNE5, HABP4, RSPH9, ASL, GCH1, P2RX7, LZTS3, FITM1, FZD4, TMEM131L, HR, AARSD1, RXFP2, KCNB1, SPRY4, MYOD1, PAPPA, CA11, GRPEL1, TNIP1, PDGFD, HSPB8, TGFB2, LIMS2, TNNC2, PRUNE2, LYSMD4, SIAH1, TUBB2B, CD36, SCD, USP43, EID1, EID3, LURAP1, LRRC1, RYR1, MFSD6, NPR3, MYL6B, PSMB9, KIDINS220, CCDC102B, DMD, CCNK, IDH1, DEPP1, PLAC9, SLC5A9, PTX3, CDC42BPG, PLEKHA8, CDH26, TRIM72, MYL3, FZD1, VANGL1, MYRF, PDLIM3, LAMA3, RASGEF1A, VEGFA, FGF2, TIPARP, UBTD2, NOTUM, CDC42EP3, RHBDL1, TMEM62, SLCO2B1, ERG, ARGLU1, SCRN1, ST6GALNAC3, ARSI, CABLES1, SAT1, PKD1L2, ASNS, TMEM35A, INA, GSC2, TSHZ2, THPO, MYL2, WNT10B, SLC2A8, ADGRL4, ATP2A2, SEC62, PEA15, ANK2, H1-0, ATP1A2, SIK1, ZNF771, MPZL3, SLC25A33, IGFBP2, SLC9A9, STEAP1, NOS2, MGP, MTURN, UAP1L1, MYOG, ZNF213, COL5A3, APOBEC3H, TMEM182, GATM, HJV, RSPO2, ZIC4, ACSM1, L1CAM, PRKG2, PRKAB2, OSBPL3, LMOD3, PCDH17, SLC45A2, AMOT, LTB4R, ASB2, AMIGO2, TDRD12, ADAMTS1, IRS1, NOL4L, SYNC, SYT12, KCND1, KCNJ2, SEMA5A, NREP, SSC5D, LONRF2, CHD5, ROBO1, HS3ST1, PPM1L, GRIP2, H2AC21, PRR7, SULT1B1, TGM2, RARRES1, SCN4A, LIMK2, IL11RA, GNPDA1, FOXJ2, PKDCC, NHS, NCALD, NOG, ANXA3, GNG7, LAMC2, GMPR, CTDSPL, EPHX1, SGK1, ST8SIA2, FOXS1, TAGLN3, XK, KCNJ8, CCDC141, TMEM255A, ICE1, LRAT, STX11, EYA4, ZNF502, TMEM190, MYCL, ITPKA, CYP4V2, CAVIN2, DNAH5, NCOA7, IL1A, EMILIN2, S100A13, MSI2, JAG1, PSRC1, ADAMTS20, ADORA2B, VSTM4, SLC8A3, CDKN1C, ANO5, KITLG, DOK7, KAZALD1, PCDH18, FZD2, CNTN1, FKBP5, CYFIP2, MAFB, CYP2J2, SRPK3, GRK5, ZFX, CD14, KLHL3, FAM149A, TRIM31, TNNI1, CORO1A, TXLNA, DYSF, KCTD8, IFIH1, HDAC11, ST8SIA1, CTNNA3, THAP5, AUTS2, ZNF385A, DSCC1, SCD5, TBC1D1, HRC, FRS2, PDE2A, ZNF333, TMEM54, SNAPIN, ETV1, POLR1F, CDON, PRELID3A, HTR2A, TRPV4, ITGAX, PIEZO2, ENO2, PROX1, PIK3AP1, GSAP, CPT1A, BZW2, SIGLEC1, BMPR1B, MOCS1, RASGRP2, HOOK2, EGR2, BRI3, ELFN1, ANKRD37, HHATL, KIF13A, ZNF346, ST6GAL1, AVPR1A, CSGALNACT1, STIMATE, MAB21L1, EPHB6, SLC16A10, CRISPLD1, C1QTNF1, TMEM119, NHSL1, DNLZ, POLR3GL, XIAP, MATCAP1, MYMX, SUCNR1, MTUS2, RAB7A, SFPQ, PITX3, CASZ1, ZBTB7C, VGF, MAMDC2, TENM4, CCDC50, SMYD1, ELFN2, MARCKSL1, ESM1, EYA2, BCL6, MPND, TMEM216, SCARA5, TSPAN2, PIK3R3, FGF11, CRLF1, TPM2, PHLPP1, ADA, HOPX, PRR32, PPM1F, SLC60A1, BACH2, MID1, TDRP, SLC6A13, TCAF2, NTNG2, BMPER, ANAPC10, TPD52, SHROOM2, GRIK2, PCDH19, NIPAL4, ZNF423, AQP3, NEB, CORO6, TMEM132C, NIBAN1, TROAP, SLC7A11, HSD11B2, SMPDL3A, ENTPD2, NOTCH3, SNTB1, F3, AFAP1L2, MATCAP2, NCKAP5, SGCG, OSMR, NAB2, L3MBTL1, CHRNA1, CYP11A1, AQP5, RGS11, OTOG, C3, ASXL3, HIF1A, FGF10, AP5S1, SRL, FBXO2, FZD6, ZNF516, FGD4, ANKRD1, PGM5, R3HDML, TSPYL4, H1-3, MMP25, FTH1, MDGA1, IL17D, SLC44A3, CMPK2, ALDH4A1, HOGA1, FAM171B, CERS3, YES1, FERMT1, COLEC10, DDIT3, SDS, CHRND, RRAS2, TRPV2, ITGB4, CCDC112, CSRNP2, RNF115, SYT17, ADAMTS4, GRAMD1B, TNFSF9, DAO, GYS1, TTLL11, SHISA2, NABP1, RPS6KA2, PLCXD2, DISC1, ACAN, TMEM156, PLIN4, ADCY7, MYOM2, ARHGAP31, CCNYL1, AKAP12, RTL6, SEPTIN11, PCED1B, ADAM19, CCND1, ALPK3, ITPR3, ANGPTL4, MEI1, AMPD1, VEGFD, ATP8A1, STAT4, STBD1, SOCS5, RCAN2, PLAUR, RNF19A, MRPL54, FDX1, LCOR, ATP2A1, KBTBD8, ETV2, SPHK1, LHFPL6, INHA, BNIP3L, SYPL2, DSC3, ARMC12, CXCL2, BCL2L1, CYP1B1, ZNF697, PGBD1, MFGE8, CDK5R1, TRDN, CLBA1, TBC1D8, FNDC4, NOXA1, SFRP1, SCAF11, PTGIR, NEURL1, CBX7, FBP1, TBC1D12, SLC16A11, HS3ST2, CDCA7L, ANK1, CD3G, CBX2, ABLIM3, FAM229A, SGCA, SORCS2, ADM, RIPOR2, EPHX3, KCNQ4, FAM78A, SYNE1, CCDC39, PTGIS, METAP1D, GANC, DUSP6, TIMP3, GSTZ1, ZBTB39, FAIM2, DNAH17, CX3CL1, CPEB1, PARP16, VASH2, NOX4, MYH7, ZNF391, PCDH1, PBX1, SPIB, TLE2, FILIP1L, ARL5A, RSPH10B, UPB1, HINT3, PDK1, PPIP5K1, ZNF703, ACVR1B, JUNB, CFAP100, SLC7A7, RCSD1, TBX3, CGN, ASPA, BEX2, GPRC5C, ADGRF5, SERPINB9, PCSK5, FRMD4B, CMYA5, FICD, OCA2, MYH3, SDC2, PTRHD1, ATP8B4, C1QTNF3, LRRN1, FAM13B, INCA1, CLEC3B, TUBA4A, TMEM198, SPDYA, TSPAN11, TM7SF2, SELENOK, NEDD9, EPS8L2, SERPINA11, FZD9, NEDD4L, CLIP4, CDR2L, ENTREP1, RHOJ, NMRK2, CA12, SLC22A23, GNA14, ENTPD4, ALAS1, MYOM1, KCTD17, JAG2, SLC43A2, STC1, SOX11, ANKRD45, POPDC3, SLC4A4, IGSF1, GJD4, SSTR2, ALDH7A1, WASF2, RAB6A, MOCOS, CHRNB1, SPOCK1, JAKMIP3, LEP, MCCC1, UST, ZNF706, COLEC12, PLSCR4, GAS1, GPR17, TNNT2, ADORA1, ENO3, FRRS1, FAM13A, RYR3, MRFAP1L1, NCK1, SMIM3, ACBD5, KLF15, ACTA1, PLEKHA6, CXCL12, IL13RA1, FGFR4, OTULINL, WARS1, IL6, SLC38A7, SH3BP5, HSPB3, CH25H, GABRB3, AK4, AMDHD2, ABRA, SLC4A2, PAK3, PLEKHF2, FBLN7, FAT2, COL6A5, NME8, HINT2, PROM1, FOS, B3GALT2, IL11, KIFC3, CAPN6, STX1A, ITM2C, OXCT1, PID1, PXYLP1, C1RL, CD24, ZNF469, AP4S1, MMP2, NTRK2, RAB18, FKBP14, NGFR, QPCT, KLHL31, CLDN11, MAMSTR, AKAP5, FMN1, TMT1A, ESR1, PSPH, ANKRD2, NR2F1, BCL9, FER1L6, COL21A1, BRI3BP, GSTM3, NAPG, ADIPOQ, POLR3D, TF, ZDHHC14, KCNAB2, CERT1, ZHX2, PTGDR, SLC12A7, JPT1, ABCA1, PDZD4, EMP1, ECI1, SELENBP1, PSMB8, NEURL2, AHNAK2, TEAD4, MYL1, FAM180A, DDIT4L, PTPRN2, AHCYL2, PPP1R3A, CAMK2N1, SLC38A3, GOLGA1, RANBP3L, MARCHF8, GPC6, PCNX2, INO80C, H1-10, EDN3, EXOC6, LPAR2, TMC6, ARHGEF5, KLF2, NEFH, RASSF4, UGP2, SOCS3, EPHA5, SESN2, FBLN1, PRDX4, RABGAP1L, PICK1, KCNRG, TMEM45A, ARMH4, C7, PTGS2, PAPLN, IGFBP7, PPP1R15B, KLHDC7A, DNAJC6, TSPAN15, TRIM56, ARVCF, ACACB, RIN1, NUDT13, IQGAP2, XDH, LTBP4, TRIM59, FHL1, CLIC5, ANKRD29, AHRR, DLGAP1, RGS16, GRIN2D, SCN7A, RCOR2, GPD2, S100A9, SNAP91, PTPRQ, PRKX, SLC1A4, ATG4D, PTPRN, ITGA11, BCL11B, EREG, FGR, CPQ, NANOS1, SMIM30, TRIM55, MBNL3, DUSP26, CACNG4, CYP7B1, CD34, ITGA10, MMP28, UQCC3, HGF, TMEM150C, PRDM16, CD2AP, DBNDD2, CAV3, HAPLN3, DUSP5, FGF1, BMP2, OLFM1, HOXA7, LMOD2, UBASH3B, ELOVL4, CRCP, ZFPM1, FRAS1, PLCB4, ATP2A3, GPX3, KANSL1, FGF19, CASQ1, DCN, TRIM63, PRTG, GPR75, CBS, MMP15, KCTD10, SPATA18, ZNF395, PLXDC1, XPNPEP2, LIN7A, TGFBI, MSANTD4, FBXO10, MLXIP, PRSS23, AFF2, ITGB6, ATOH8, DCC, MYMK, SNAP23, MAMLD1, MUSK, TPPP, KCNG1, PRKRA, BSN, DCLK2, LRRC8D, EPHB2, SAMD11, MYOM3, GJA1, SERINC2, TRIM65, GCGR, MARCHF10, TRARG1, SMAD1, FAT4, CTXN3, PLBD1, UPK1B, EPOR, TIPIN, SPARCL1, PADI2, TSPAN12, FAM174B, DZANK1, TRIB3, PON3, KLHL7, PSD4, MADD, TAF11, RASL11B, GATA2, DTX4, KLHL41, TTC39A, BMF, TSPAN18, HEYL, KLHL30, CLIP1, VSTM2L, BANP, MEST, STRIP2, P4HA1, KCNMA1, SEMA6A, PDE1B, MB, DAB2, PTGR2, GASK1A, PRRG3, TACC2, SH3GL3, ADAMTS17, CASP3, PLXNB3, ZCCHC17, NRK, IL7, RIMS1, COXFA4L2, MSLN, ADGRE3, PDE3A, LYPD1, DLK2, SOX5, SLC38A12, ARHGAP4, FOXO6, SFRP4, FRMPD1, SOX8, BEST3, ABTB3, AFDN, EN1, TSPYL5, TRIM62, NCEH1, ANO1, TMEM278, SEMA3D, ZNF385B, BCAM, KCTD12, BCAT2, FOXRED2, COL15A1, SARDH, RIMS2, SGSM1, TNXB, KIAA1671, RYBP, HDHD3, FIBIN, ADCY5, CDH1, ITGA7, NPR1, TNNT1, TNS3, CTPS1, PLEKHG7, WSCD1, DAPK1, MAOA, ZBTB37, FLRT2, INTS6L, HRH2, TMEM196, NR4A2, LRRFIP1, LMOD1, KIF1A, ARTN, DDC, ANTXR1, LYST, TIMP1, TGM3, PCCA, DLX2, SLIT2, SDC1, SLC66A1, SAPCD2, HSBP1, JAZF1, DPT, LRP11, MC1R, CNR1, SEC22C, LONRF3, IRAG1, TMEM69, EHD3, RCOR1, MLLT3, PRR16, CNKSR3, ARMCX6, VEGFB, NUDT12, ADAMTS12, UNC13B, CTNNA2, HSD3B7, HENMT1, ADAMTS16, RWDD3, PRKAR1B, RHBDF2, NFATC4, EFHD1, RIPOR3, SPP1, DZIP1L, MYO5C, SV2A, ACTN2, RAB15, MTSS2, PCGF5, CHMP4C, OBSCN, SCG2, KIAA0319, AARS1, MET, GPR83, ADGRG6, PSTPIP2, COL24A1, LMAN1L, KCNH6, GNA13, PELI2, ITGA6, MYL11, TCP11L1, IFITM5, ITGB8, DENND2B, FNDC10, APELA, PDE1A, CAMK4, SULF1, CASQ2, FGF18, CA4, ARMCX4, REEP1, PDGFC, ARHGAP26, MINAR1, PKHD1, SATB1, SDK2, SLC43A1, MMP17, DOCK5, BACE2, GABRA3, PKMYT1, RBBP8, ZNF446, TRANK1, DSEL, FN3K, ZBED3, TIPE3, TP63, RBM47, GRAMD1C, HIVEP1, ARMC1, ST8SIA5, AGTR1, ADGRG1, SEMA6D, NUDT17, JADE1, SLC22A5, GALNT16, DGAT2, IGSF3, SPON1, HTRA3, SHC4, MTMR4, THEMIS2, LOXL4, FADS2, ERBB3, DNAJC27, BCL7A, PYGO1, PALD1, SVOP, CADM3, PROB1, TFPI2, RBM24, CSPG4, EPHB4, JPH1, A4GALT, STAC, KLHL40, CD163, TUBB3, APLN, PDE4D, DLG2, XIRP2, RASGRF1, BEST1, FMNL1, APOD, PLA2R1, ALG13, KCNMB1, MYPN, SLC2A1, FAM161B, RENBP, PVR, MSX1, PLCB1, SLC28A1, CHRNA7, EMILIN1, FAM13C, ERMP1, TIMP4, PCP4L1, ASS1, CPT1C, STAC2, DNAJC22, SLC46A3, RC3H1, CD82, WDR86, SLN, PFKFB2, ITIH5, KREMEN1, CD9, AMPD3, PRKCE, DBNDD1, GPM6B, NQO1, TXNIP, KCNN1, FAM107A, NRAP, IMPA2, DIRAS3, HOXC13, KDM4A, CAT, CKM, SYNM, MYO18B, ALPL, SLC9A6, PLAT, NR2C2, LGI2, FRYL, MFAP2, B3GALT5, ADAMTS3, PYGM, GBP4, ANK3, CDT1, CKB, RFLNB, FAM124A, LBH, MYO16, PLCD4, CHRD, MXRA5, ECM2, NTS, MFAP5, LGI3, WNT11, CYTIP, TH, NFIA, MLIP, THBS1, ITGA8, TFE3, GUCY1A1, CDH15, SLC66A2, CCDC3, AKNA, HS6ST1, MFAP3L, PFKFB3, FBXL22, NRCAM, FHOD3, BMP4, MAGEE2, RHOB, NPC1, SEMA3C, FHL5, SKIL, RERG, SYN1, SMPX, S1PR3, BMP5, CDK2, CARD11, IL17RD, CTSF, PRSS33, SYNPO2, UBFD1, POLD3, SMIM5, CBLN4, DOCK3, SERPINE2, MYBPC1, GLRX5, TUB, ARRDC3, RGS3, MEF2C, CLCN4, ERFE, IER3, HAUS1, ERO1A, ASB7, TNNC1, FILIP1, FLOT1, TCF7L2, SLC16A3, RAI2, CFAP54, EFNB3, NHERF2, ARID5B, HNRNPC, APOBEC2, ANGPT4, CCDC89, SLC37A1, EGLN3, TMEM266, GNG12, SDCBP2, DDIT4, PRKAA2, GUCY2C, DNER, TXLNB, ZBTB16, PAX8, MAP3K7CL, FAHD1, UBE2G2, MAPK8IP1, C1QTNF6, ZNF585A, VGLL2, CCSAP, RIN2, TIGD4, TMEM100, PAMR1, SLC4A3, GDPD5, HEATR4, SOD2, AQP11, RNF152, LAMA5, FER, CFAP47, PALM, HACL1, TMC8, TAP1, LRIG3, ACTA2, CARNS1, LRRC55, ADGRB1, EPHB3, AHR, PLXND1, CDKN2B, CECR2, SLC22A4, ABCA3, SACK1G, NTN3, PPP1R1A, HPCAL4, ITGA3, KLF17, FBXO15, MEGF10, CCNJL, SEMA3G, A2M, MT2A, STARD10, SLC7A5, TNFRSF1B, SLC2A6, WT1, COL4A2, PTGS1, KCNB2, ASB16, CCL26, UPP1, ABRACL, CEP170, CDC6, DENND11, VNN1, DDAH1, RAPSN, F11R, NCAM1, TSSK2, PRDM6, UTRN, CA9, PTPRB, DNAJC12, DST, TIRAP, FAM111B, SULT1A1, PITX2, MASP1, CHI3L1, ZNF362, DACH1, ID3, TYRO3, ZNF536, B4GALT6, PDZD2, IDH2, SLC25A29, PODXL, CDH8, CXCL8, AMACR, TCP11, SOX13, STAC3, IL36A, ADAM33, ANPEP, MCM3, SLC22A3, FGFR3, KIF26B, SCN5A, NELL1, AIF1L, ARSK, VEGFC, TTLL1, PLN, MFAP4, RBM20, FKBPL, CACNA1C, PIGZ, GPRC5A, TLE6, ADGRL1, GCNT1, IFITM10, SNAPC1, FSIP1, LMTK3, IKZF2, PLCL2, WWC3, IL32, TMEM178B, PTGDS, SLC24A3, LRFN2, THBD, TMEM86A, GTPBP2, MGLL, SH2B2, ZNF436, SHISA3, RAB29, CIDEC, LRRC15, CHST15, NR4A1, TMTC1, GAB1, STON2, PAIP2B, POPDC1, SCUBE3, CYP1A1, GLTP, LMO7, MDM4, DZIP3, PDPN, COL17A1, TMOD1, RHBDL2, SDC3, FNDC5, ECM1, PUDP, ENPP1, PTGFR, MICU3, EFEMP1, HSD11B1L, GFPT1, LRRC4, SH3BGR, NFATC2, PEAR1, WSCD2, PAG1, AS3MT, ABHD18, RIPK3, TRIM54, UCP2, MAP2K6, RASSF5, NUDT14, DAB1, SAT2, ZFP36L2, HSD11B1, ARFGEF3, N4BP3, LRTM1, STOX2, SHBG, PPFIBP2, ZNF197, ZNF135, ISLR, AMZ1, PLCG2, PCSK6, HMGA1, THBS3, MACC1, PRSS56, CD55, RBSN, UNC45B, PCYT1B, IGDCC4, PLA2G4A, PPFIA2, ARK2C, SIRPA, SRPK1, PLPP3, MYF5, ZFP3, GSDME, TSPAN14, ACVR2B, ZFHX2, YY1, MYOCD, HP, HUNK, ZSCAN12, TLN2, FBN2, GEM, SLC2A3, TRIM66, RGS4, EPAS1, MME, YTHDC1, TMEM252, DNAJC18, TRIM45, PRKAG2, SLX9, CYB5D2, TSPAN13, CADM2, TFR2, CRIM1, PRX, PLXNA4, GLI1, PCGF1, GSTT1, AFAP1L1, SELPLG, ACTC1, GFRA3, KLF3

Column: 12864_2022_8911_MOESM8_ESM.xlsx-Co-expression_relationship-Unnamed_1
Caption: genes with the highest degree and their linked genes (Fig. 5 and Additional file **8**)  Additional file 8: Supplementary Table S8. Co-expression network of DEMs, DECs and DELs involved in adipogenesis
Genes (56): SOCS2, PRDM16, LPAR1, SH2B2, GPAM, SORBS3, DGAT2, GLUL, TRPV4, PELI2, METRNL, LIF, LAMA4, SESN3, F2R, MAP2K6, PFKL, CEBPA, WNT10B, FOXO1, CSPG4, PTGS2, NR4A1, IL6, NGFR, KLF4, ATF5, KIT, ADRB2, EFNA1, DDIT3, SMAD2, CIDEA, FNDC5, AVPI1, PDK4, HGF, WWC1, PNPLA2, SIRT2, JAG1, PLIN2, FGF1, ABHD5, CCND1, P2RX7, CHRNA7, IL11, FITM1, TRIM72, PRKCD, ADGRF5, LRRC8C, RGS2, TRIB3, FABP4

Column: 12864_2022_8911_MOESM7_ESM.xlsx-adipogenesis-related_genes_in_4-Unnamed_1
Caption: with other modules and different differentiation stages were estimated (Fig. 4C and Additional file **7**)  Additional file 7: Supplementary Table S7. WGCNA result of DEMs
Genes (61): FABP4, PDK4, MAP2K6, CHRNA7, NR4A1, HGF, CIDEA, AVPI1, TRPV4, WNT10B, IL11, PLIN2, TRIM72, ATF5, P2RX7, F2R, PTGS2, GLUL, LAMA4, PNPLA2, SORBS3, DDIT3, EFNA1, TRIB3, ADRB2, FNDC5, SMAD2, CSPG4, PRKCD, FGF1, DGAT2, KIT, PELI2, PRDM16, WWC1, JAG1, SESN3, NGFR, LIF, IL6, LRRC8C, GPAM, PDK1, CEBPA, ADGRF5, SIRT2, FOXO1, RGS2, IGFBP2, CCND1, ABHD5, KLF4, B4GALNT1, SOCS2, PFKL, C1QTNF1, LPAR1, FITM1, SH2B2, TNFRSF6B, METRNL
